Paper: PMC12697342 (part 5 of 9)
Source: Rummagene, which extracts columns of genes from supplementary tables. Genes are given as human symbols even where the study used another organism, and not in the table's order.

Column: jem_20250471_tables3.xlsx-ileal_M-ILF_3_SED-Gene
Genes (1555): A2M, ABCA6, ABCC3, ABCC4, ABCD4, ABHD2, ABHD5, ABI3BP, ABRACL, ACBD4, ACKR1, ACKR3, ACOT7, ACP1, ACP5, ACTB, ACTG1, ACTN4, ACTR2, ACVRL1, ADAM10, ADAM28, ADAMDEC1, ADAMTS1, ADAMTS10, ADAMTS2, ADAMTS5, ADAMTSL1, ADARB1, ADCY5, ADGRL2, ADGRL3, ADH1B, ADIPOR2, ADIRF, ADM, ADRA2A, AEBP1, AFF3, AFF4, AGAP1, AGAP3, AGK, AGTRAP, AHNAK2, AHR, AIDA, AIMP2, AKAP11, AKAP12, AKIRIN2, AKR1B1, AKR1C3, AKT3, ALAS1, ALDH16A1, ALDH1A1, ALDH1A3, ALPK2, AMOTL2, ANAPC13, ANG, ANGEL2, ANKRD29, ANKRD9, ANO9, ANTXR1, ANTXR2, ANXA1, ANXA4, ANXA6, AOPEP, AP1S2, APLP2, APOL1, APPL2, AR, ARF5, ARFGEF1, ARFGEF2, ARHGAP18, ARHGAP20, ARHGAP26, ARHGAP29, ARHGAP32, ARHGAP6, ARHGEF12, ARID1A, ARID5A, ARL4A, ARL4D, ARL5B, ARLN, ARMC8, ARMH4, ARPC1B, ARPC4, ARPC5, ARRDC2, ARSA, ARSK, ASB13, ATF2, ATF3, ATF5, ATG9A, ATOH8, ATOSA, ATP13A3, ATP1B3, ATP2A2, ATP5F1D, ATP5IF1, ATP6AP2, ATP6V0D1, ATP6V0E2, ATP8A1, ATPSCKMT, AURKAIP1, AXL, B4GALNT1, BACE2, BACH1, BAG1, BAG6, BAK1, BASP1, BATF3, BAX, BAZ1A, BBLN, BCAP29, BCL6, BDKRB2, BEND5, BHLHE40, BICC1, BID, BIRC2, BLOC1S1, BMP2, BMP2K, BMP3, BMP4, BMP5, BMP7, BMPR2, BNIP3, BNIP3L, BORCS7, BRAF, BRD8, BSG, BTG1, BTG2, C11orf96, C14orf132, C19orf53, C1QL1, C1QTNF2, C1QTNF3, C1R, C1S, C1orf52, C1orf54, C3, C6orf89, C7, C8orf82, CACNA2D1, CADM1, CADM3, CALCOCO2, CALD1, CALHM2, CALHM6, CALR, CALU, CANX, CAP2, CAPZB, CARD16, CASP1, CASP4, CAV2, CBL, CBLB, CCDC102B, CCDC186, CCDC34, CCDC68, CCDC71L, CCDC80, CCDC85B, CCDC86, CCL11, CCL19, CCL2, CCL21, CCN1, CCN2, CCND1, CCND2, CCNL1, CCNL2, CCPG1, CCT2, CD151, CD200, CD24, CD2BP2, CD302, CD40, CD44, CD55, CD59, CD63, CD74, CD81, CD82, CD9, CD99, CDC27, CDC42BPA, CDC42EP2, CDC42EP3, CDC42EP4, CDC42EP5, CDC50A, CDH11, CDIPT, CDK14, CDK6, CDKN1A, CDKN2A, CDKN2C, CDX1, CEBPB, CEBPD, CEBPZ, CENPW, CEP350, CEP85L, CFAP20, CFAP410, CFB, CFD, CFH, CFHR1, CFI, CH25H, CHCHD10, CHD1, CHD9, CHIC2, CHL1, CHMP2A, CHMP4B, CHP1, CHRD, CHRDL1, CHRDL2, CHRNA3, CHST11, CHST14, CHST9, CHSY1, CIBAR1, CIMAP1B, CIRBP, CISD1, CITED4, CLEC3B, CLGN, CLIC6, CLK1, CLMP, CLOCK, CLSTN1, CLU, CMIP, CNN2, CNRIP1, CNST, CNTN4, COG7, COL12A1, COL13A1, COL14A1, COL15A1, COL18A1, COL1A1, COL1A2, COL3A1, COL4A1, COL4A2, COL4A4, COL5A1, COL6A1, COL6A2, COL6A3, COL8A2, COLEC12, COPS5, COPS6, COPS9, COPZ2, COQ5, COX17, COX4I1, COX6C, COXFA4, CP, CPAP, CPE, CPED1, CPNE8, CPQ, CRAT, CREBBP, CRELD1, CRIM1, CRISPLD2, CRYAB, CRYBG3, CRYL1, CSF1, CSF2RB, CSGALNACT2, CSNK1A1, CSNK1G3, CSNK2B, CSPP1, CSRNP1, CSRNP3, CSRP2, CTDSP1, CTDSPL, CTNNAL1, CTSA, CTSB, CTSC, CTSD, CTSH, CTSK, CTSL, CTSS, CX3CL1, CXCL1, CXCL12, CXCL13, CXCL14, CXCL2, CXCL6, CXCR4, CYB5R3, CYGB, CYP1B1, CYP7B1, CYSTM1, DAAM1, DACH1, DAP, DAPK1, DCAF11, DCAF7, DCBLD1, DCLK1, DCPH1, DDAH2, DDIT4, DDR2, DDX1, DDX24, DDX3X, DECR1, DEK, DELE1, DENND2B, DENND6A, DEPP1, DES, DESI2, DHX29, DIO2, DIPK1A, DKK3, DLG2, DLG3, DLL1, DMRTA1, DMXL2, DNAJB11, DNALI1, DNASE2, DNPEP, DOCK1, DPP7, DPT, DPYSL3, DRAM1, DSEL, DSP, DST, DSTN, DSTYK, DTNA, DTX3L, DTX4, DUSP1, DUSP6, DYNC2I1, DYNLT1, DYNLT3, DYRK1B, ECM1, EDEM2, EDIL3, EDNRB, EEA1, EEF1A1, EEF2KMT, EEIG2, EFCC1, EFEMP1, EFEMP2, EFHD1, EFHD2, EFNB1, EGLN2, EGR1, EHD2, EID1, EIF1, EIF1B, EIF4A1, EIF4A2, ELK4, ELL, ELN, EMB, EMC7, EMID1, EMILIN1, EMP1, EMP2, ENAH, ENG, ENO1, ENTPD1, EP400, EPB41L3, EPCIP, EPHA3, EPHB6, EPHX1, EPN2, EPSTI1, ERCC6L2, ERLEC1, ERP44, ESCO1, ESD, ETNK1, ETS2, EVA1A, EXT1, F2R, FABP4, FABP5, FADS2, FADS3, FAM107A, FAM107B, FAM13C, FAM20A, FAM20C, FAM216B, FAM217B, FAM32A, FAM3C, FANCL, FARP1, FAT1, FAT4, FAU, FBLIM1, FBLN1, FBLN5, FBN1, FBXL7, FBXO21, FBXO32, FBXO4, FCHO2, FCHSD2, FDCSP, FEZ1, FGD4, FGD5, FGD6, FGF7, FGFR1, FGFR2, FGFR4, FHL2, FIBIN, FKBP10, FKBP1A, FKBP5, FKBP9, FLNB, FLOT1, FLT3LG, FLYWCH2, FMNL2, FN1, FN3KRP, FNDC1, FNIP2, FOS, FOSB, FOSL2, FOXF1, FOXF2, FOXP1, FSTL1, FSTL3, FTH1, FUCA2, FUT8, FXYD5, FXYD6, FZD1, FZD5, GADD45A, GADD45B, GADD45G, GALNT16, GALT, GAS1, GASK1B, GCA, GCC2, GDF11, GEM, GET3, GFRA1, GGT5, GINM1, GJA1, GJA4, GKAP1, GLI1, GLRX, GLRX3, GLRX5, GLS, GLUL, GLYR1, GMFG, GNAI1, GNAO1, GNG11, GOLGA8A, GOT1, GPC1, GPC6, GPCPD1, GPNMB, GPR63, GPX1, GPX3, GPX4, GREM1, GRIA4, GRK5, GSN, GSPT1, GSTM3, GSTM5, GSTP1, GTF2E2, GTF2H3, GTF2I, GUCY1A1, GUCY1B1, GUSB, GXYLT1, GZF1, H3-3A, H3-3B, H4C3, HACD4, HAPLN1, HAPLN3, HAS2, HDGF, HDIP1, HDLBP, HEPH, HERPUD1, HES1, HIF3A, HIGD2A, HINT1, HK1, HLA-DMA, HLA-DPB1, HLA-DQA1, HLA-DQB1, HLA-DRA, HLA-DRB1, HLA-F, HMCES, HMCN2, HMGB1, HMGCR, HMGN1, HMGN3, HMGXB4, HNMT, HNRNPAB, HNRNPH3, HOMER3, HOXA3, HOXA5, HOXA6, HOXB2, HOXC9, HPGD, HPS1, HS2ST1, HS6ST1, HSBP1, HSD17B11, HSD17B14, HSP90AA1, HSP90AB1, HSP90B1, HSPA1A, HSPA1B, HSPA2, HSPA5, HSPA8, HSPB6, HSPB8, HTATIP2, HTRA3, HYCC1, ICAM1, ICMT, ID1, ID2, ID3, IDO1, IER3, IER5, IER5L, IFFO1, IFI27L2, IFI6, IFITM1, IFITM2, IFITM3, IFNAR1, IGF1, IGF2, IGF2R, IGFBP4, IGFBP5, IGFBP6, IGFBP7, IGSF10, IKBIP, IKBKE, IL11RA, IL18R1, IL1R1, IL27RA, IL32, IL33, IL34, INMT, INO80, INPP4A, INPP5K, IP6K2, IQGAP2, IRAG1, IRAK3, IRF1, IRF2BPL, IRF8, IRF9, ISG15, ISOC1, ITCH, ITFG1, ITGA2, ITGA5, ITGAV, ITGB1, ITGB5, ITGB8, ITIH5, ITM2A, ITM2B, ITM2C, ITPR2, ITPRID2, ITPRIPL2, IWS1, JAG1, JAK2, JDP2, JUN, JUNB, JUND, KANK2, KATNA1, KCNS3, KCTD12, KCTD9, KDM4A, KDM5B, KDM6A, KEL, KIAA0930, KIAA1586, KIFC3, KIRREL1, KITLG, KLF10, KLF2, KLF4, KLF6, KLF9, KLHDC8B, KLHL23, KMT2B, KRABD5, KRAS, KRR1, KRT10, KRT18, KRT8, LACTB, LAGE3, LAMA3, LAMA4, LAMB1, LAMC1, LAMP1, LAMTOR1, LAPTM4B, LASP1, LAYN, LBH, LCOR, LDAF1, LDLR, LEPROT, LGALS1, LGALS3BP, LGI2, LGMN, LHPP, LIMS1, LMAN1, LMCD1, LMOD1, LONRF2, LOX, LOXL2, LRCH2, LRIF1, LRIG1, LRP1, LRP3, LRRC28, LRRC58, LRRFIP2, LSAMP, LSM6, LSP1, LTAP1, LTBP1, LTBP4, LTBR, LUM, LY6E, LY96, MACROH2A1, MAEA, MAF, MAFF, MAGED2, MAGEF1, MAGOH, MAK16, MAML2, MAP1LC3A, MAP1LC3B, MAP3K14, MAP3K3, MAP4K3, MAP4K4, MAP4K5, MARCHF2, MARCKS, MARCKSL1, MASP1, MAT2A, MAVS, MBD4, MBOAT2, MBTPS1, MCL1, MCOLN1, MCTP2, MDFIC, MDM2, MED17, MED29, METTL9, MFGE8, MFSD1, MGAT1, MGAT4B, MGLL, MGP, MGST2, MIA3, MICAL2, MICOS10, MID1, MIX23, MLLT10, MLLT3, MMD, MMP19, MMP2, MMP23B, MORF4L1, MORF4L2, MPDZ, MPHOSPH9, MPRIP, MRC2, MRM3, MSANTD3, MSC, MSI2, MT1A, MT1E, MT1M, MT1X, MT2A, MTCH1, MTF2, MTHFD1, MTHFD1L, MTHFD2, MTMR2, MTMR9, MTOR, MTSS1, MUC12, MXD4, MXI1, MXRA5, MXRA8, MYADM, MYBPC2, MYC, MYH10, MYH11, MYH9, MYL12A, MYL12B, MYO10, MYO1E, NAAA, NAF1, NAMPT, NAP1L1, NASP, NBL1, NBN, NCEH1, NCK2, NCOR1, NCS1, NDRG2, NDUFA6, NDUFAF1, NDUFAF2, NDUFAF4, NDUFS2, NEGR1, NEO1, NES, NET1, NF1, NFASC, NFATC2IP, NFE2L2, NFE2L3, NFIB, NFKBIA, NFKBIZ, NFYB, NHERF2, NIBAN2, NICOL1, NID1, NID2, NKX2-3, NLGN4X, NMT2, NNMT, NOTCH3, NPB, NPC2, NPDC1, NPM1, NPNT, NR2F2, NRCAM, NRXN2, NT5C3B, NT5DC2, NTAN1, NTF3, NTM, NUDT4, NUDT5, NUP50, NUP58, NUPR1, NUS1, NXN, NXT1, OAF, OAT, ODF2L, OGFRL1, OLFML1, OLFML3, OPTN, ORAI1, OS9, OSBPL10, OSBPL5, OSBPL8, OSGIN2, OSR2, OSTF1, OTULINL, OXR1, P2RX1, PABPC5, PAK3, PAMR1, PAPPA, PAQR5, PARK7, PARP14, PAXBP1, PCBD1, PCDH11X, PCDH18, PCDH7, PCMTD1, PCNP, PCNT, PCYOX1, PDCD10, PDE3B, PDE4B, PDE4DIP, PDE5A, PDE7B, PDE8A, PDGFRA, PDGFRB, PDIA3, PDK4, PDLIM1, PDLIM2, PDLIM5, PDS5B, PDZRN3, PEAK1, PEX11B, PEX3, PFN1, PGAM1, PGF, PHACTR2, PHACTR3, PHC2, PHF11, PHGDH, PHIP, PHKG2, PHLDA1, PHLDA3, PHLDB1, PHPT1, PHYH, PID1, PIGK, PIGX, PIK3IP1, PITPNC1, PITX1, PKDCC, PKIA, PKIG, PKP2, PLA2G4C, PLA2R1, PLAAT4, PLAT, PLAU, PLBD1, PLEKHA5, PLEKHF1, PLEKHH2, PLIN2, PLOD1, PLPP1, PLPP3, PLTP, PLXDC1, PLXDC2, PMEPA1, PMP22, PMS2, PMVK, PNRC2, POLR2H, POLR2L, POMP, PON2, POPDC2, POR, POU2AF3, PPIB, PPIC, PPIL3, PPM1A, PPP1CA, PPP1CB, PPP1R10, PPP1R14A, PPP1R15A, PPP1R15B, PPP2R5A, PPP4R3A, PPTC7, PPWD1, PRADC1, PRCP, PRDM1, PRELP, PREX2, PRICKLE2, PRKAR1A, PRKAR2B, PRKDC, PRKG1, PRNP, PROCR, PROS1, PRPF38B, PRRC2C, PRRX1, PRSS23, PSD3, PSMA1, PSMB1, PSMB3, PSMC4, PSMC6, PSMD12, PSME1, PTCH1, PTEN, PTGDR2, PTGDS, PTGER1, PTGER2, PTGER3, PTGES, PTK7, PTMS, PTPRD, PTPRE, PTPRF, PTPRG, PTPRK, PTS, PWWP2A, PXDC1, PXDN, PXK, PXYLP1, PYCARD, PYGL, PYGO1, QSOX1, QTRT2, RAB30, RAB31, RABGAP1L, RAC1, RAD50, RALA, RALY, RAMP1, RAMP2, RAMP3, RANBP17, RAPH1, RASD1, RASGEF1A, RASGEF1B, RASL11A, RBM3, RBM7, RBMS1, RBP1, RBP5, RBPMS, RBPMS2, RCAN2, RCL1, RCN2, RCSD1, RDX, RECQL, RESF1, REST, RETREG3, REV3L, REXO2, RFLNB, RFTN1, RGMA, RHBDD2, RHOB, RHOBTB1, RHOBTB3, RHOC, RHOU, RIC3, RIOK1, RIPK2, RMND5A, RNF115, RNF135, RNF145, RNF150, RNF19A, RNF217, RNF220, RNF24, RNH1, RO60, ROM1, ROR1, RORA, RPRD1B, RRAD, RRBP1, RSF1, RSPO1, RSPO2, RSPO3, RTCB, RTN3, RTN4R, RUNX1, RUNX2, RWDD4, RXRA, S100A11, S100A13, S1PR3, SALL1, SAMD11, SAMD8, SAMHD1, SARAF, SBF2, SCAMP3, SCAP, SCARB2, SCARF2, SCCPDH, SCG5, SCN7A, SCP2, SCUBE2, SDC2, SDC3, SDF4, SEC11C, SEC14L1, SEC62, SEC63, SELENOP, SELENOS, SELENOW, SEMA3A, SEMA5A, SEMA6D, SENP5, SEPTIN11, SEPTIN4, SEPTIN7, SERF2, SERP1, SERPINB6, SERPINB9, SERPINE2, SERPINF2, SERPINH1, SERTAD1, SERTAD3, SESN1, SF3B1, SF3B2, SFPQ, SFRP1, SFSWAP, SGCE, SGSM2, SH3BGRL, SH3BP4, SH3BP5, SH3GL1, SHISA3, SHISA4, SHLD2, SHTN1, SLAMF8, SLC12A8, SLC22A3, SLC25A3, SLC25A37, SLC25A4, SLC25A48, SLC27A6, SLC2A3, SLC2A6, SLC30A7, SLC30A9, SLC31A1, SLC35D2, SLC38A10, SLC38A2, SLC39A1, SLC39A3, SLC39A6, SLC40A1, SLC49A3, SLC66A3, SLF2, SLFN12, SLIT2, SLITRK6, SLK, SMAD5, SMARCD3, SMC6, SMIM13, SMIM3, SMOC2, SMPD1, SMPDL3A, SMTN, SMUG1, SMYD4, SNAI1, SNAI2, SNCAIP, SNED1, SNIP1, SNRPB, SNW1, SNX10, SOBP, SOCS1, SOCS3, SOD2, SON, SOS2, SOX4, SOX6, SP5, SPAG9, SPARC, SPATA13, SPATS2L, SPIB, SPIC, SPIDR, SPIRE1, SPON1, SPON2, SPPL2A, SPRED1, SPRING1, SPRY1, SPTBN1, SQSTM1, SREK1, SRGN, SRP14, SRPK2, SRPX, SRRM3, SSBP3, SSH1, SSPN, ST3GAL4, ST6GALNAC4, ST6GALNAC6, ST8SIA4, STAT2, STK17A, STMN2, STMP1, STON1, STRN3, STX17, STXBP6, SUCLG2, SULF1, SULF2, SULT1C4, SUMF2, SUZ12, SVIL, SVIP, SYAP1, SYCE1L, SYDE1, SYNE2, SYNPO2, SYPL1, SYT11, TAC3, TAFA5, TAGLN, TAGLN2, TANC1, TAPBP, TARS1, TARS3, TBCD, TBX2, TBX3, TCEA3, TCEAL2, TCF12, TCF21, TCIM, TERF2IP, TEX264, TFPI, TFPI2, TGFB1, TGFB1I1, TGFB3, TGFBI, TGFBR3, TGM2, THAP12, THBD, THBS1, THUMPD2, THY1, TIMP1, TIMP2, TIMP3, TIPARP, TLCD4, TLE4, TLK2, TLN1, TLN2, TM4SF1, TMBIM4, TMBIM6, TMCO1, TMED1, TMED4, TMEM106C, TMEM119, TMEM123, TMEM14B, TMEM163, TMEM165, TMEM176A, TMEM176B, TMEM204, TMEM35B, TMEM37, TMEM38A, TMEM39B, TMEM50A, TMEM59, TMEM70, TMEM91, TMEM97, TMEM98, TMOD1, TMOD3, TMSB10, TMSB4X, TMTC2, TMTC3, TMX1, TMX3, TMX4, TNC, TNFRSF10D, TNFRSF1A, TNFSF10, TNFSF11, TNFSF13B, TNFSF14, TNRC6B, TNS1, TNS2, TNS3, TNXB, TOM1L1, TOMM20, TOMM40, TOMM7, TOP1, TOX2, TP53INP1, TPCN1, TPM1, TPM2, TPP2, TPT1, TRA2B, TRADD, TRAF5, TRAM2, TRAPPC2L, TRIM13, TRMT11, TRPA1, TRUB2, TSC22D1, TSC22D3, TSHZ2, TSHZ3, TSKU, TSPAN11, TSPAN33, TSPAN4, TSPAN9, TSPO, TSTD1, TTC3, TUBA1A, TUBA1B, TUBB2B, TUBB4B, TUBB6, TUT7, TWIST1, TXNDC12, UACA, UBB, UBC, UBE2D3, UBE2S, UBXN1, UBXN2A, UHMK1, UNC5C, UNC93B1, UPF3A, UQCR11, UROS, USP10, USP12, USP3, USP36, USP46, USP53, UTRN, VAPA, VASN, VCAN, VEGFA, VMP1, VPS13A, VPS13C, WARS1, WDR26, WFDC1, WIPF3, WNT2B, WNT5A, WTIP, WWP1, XPC, XRCC5, XRN2, XXYLT1, YAF2, YBX1, YBX3, YME1L1, YPEL2, YWHAB, YY1AP1, ZBTB16, ZBTB20, ZBTB22, ZBTB35, ZCCHC17, ZDHHC20, ZFAND6, ZFP36, ZFP36L1, ZFPM2, ZFR, ZHX2, ZMAT3, ZMIZ1, ZMYND8, ZNF267, ZNF281, ZNF32, ZNF354A, ZNF37A, ZNF486, ZNF503, ZNF536, ZNF608, ZNF609, ZNF92

Column: jem_20250471_tables3.xlsx-ileal_M-ILF_4_FDC-Gene
Genes (1294): A2M, AARD, ABCA3, ABCA8, ABCC3, ABCD4, ABCE1, ABHD17C, ABRACL, ABTB2, ACACB, ACKR1, ACKR3, ACO1, ACOT13, ACP5, ACTB, ACTN1, ADAM12, ADAM22, ADAM28, ADAMDEC1, ADAMTS1, ADAMTS10, ADAMTS5, ADAMTS9, ADAMTSL1, ADGRG2, ADGRL3, ADH1B, ADH5, ADI1, ADIRF, ADM, ADM2, ADPRH, ADRA2A, ADRB2, AEBP1, AFDN, AGPAT3, AGTRAP, AHCYL2, AHNAK, AIF1, AK2, AKAP12, AKAP13, AKIRIN1, AKIRIN2, AKR1B1, AKR1C1, ALAS1, ALDH7A1, ALDH9A1, ALPK1, ALPK2, ALPL, ALS2CL, ANAPC16, ANGPT1, ANGPTL1, ANK2, ANKRD29, ANKRD6, ANO9, ANP32B, ANTKMT, ANXA1, ANXA5, ANXA7, AP1B1, AP2S1, APCDD1, APLP1, APLP2, APOC1, APOE, APPL1, ARF1, ARGLU1, ARHGAP15, ARHGAP26, ARHGAP4, ARHGAP6, ARHGDIB, ARHGEF10, ARHGEF2, ARID5B, ARL17A, ARL6IP5, ARLN, ARPC1B, ARPC2, ARPC3, ART4, ASCC1, ASMTL, ASPN, ASPSCR1, ATF3, ATF5, ATF7IP, ATOX1, ATP2B1, ATP5F1E, ATP5MC1, ATP5MC2, ATP6V0E2, ATP8A1, AXL, B2M, B4GALNT1, BCAT2, BCL2A1, BCL3, BCL7C, BEX3, BEX5, BGN, BHLHE40, BIN1, BLVRA, BLVRB, BMAL2, BMP2K, BMP4, BMP5, BOD1L1, BST1, BST2, BTG1, BTG2, BTN2A2, BTN3A2, C11orf96, C12orf57, C1QBP, C1QL1, C1QTNF1, C1R, C1S, C1orf21, C3, C4BPA, C7, CAAP1, CACNA1A, CACNA2D3, CADM3, CALD1, CALHM6, CALM2, CALR, CALU, CAMLG, CAPG, CAPN2, CAPN6, CAPNS1, CARD16, CARMIL1, CASK, CASP1, CASTOR1, CAV1, CAVIN1, CBLB, CBX6, CCDC28B, CCDC61, CCDC68, CCDC85B, CCL11, CCL2, CCN2, CCND2, CCNI, CCT5, CCZ1, CD14, CD151, CD24, CD302, CD320, CD40, CD55, CD68, CD82, CD9, CDC42EP1, CDC42EP2, CDC42EP4, CDC7, CDH2, CDH3, CDK14, CDK2AP2, CDKL3, CDKN1A, CDX1, CDYL2, CEBPD, CEBPG, CEP131, CEP162, CEP41, CFB, CFD, CFH, CFHR1, CFL1, CFP, CHI3L2, CHMP7, CHN1, CHPT1, CHRDL1, CHRNA3, CHST14, CISD1, CISD2, CITED2, CITED4, CKB, CLEC2L, CLIC2, CLN5, CLN8, CLPTM1, CLTB, CLU, CMTM6, CNBP, CNP, CNR1, CNTN4, COA1, COL12A1, COL14A1, COL18A1, COL1A1, COL1A2, COL3A1, COL4A1, COL4A2, COL4A3, COL4A4, COL5A1, COL5A2, COL6A1, COL6A2, COL6A3, COLGALT1, COMMD1, COMMD10, COMMD3, COMMD9, COTL1, COX11, COX17, COX5A, CP, CPED1, CPSF1, CR1, CR1L, CR2, CREBL2, CREG1, CRELD1, CRELD2, CRIP1, CRIP2, CRISPLD2, CRPPA, CRYAB, CRYBG3, CSF1, CSF2RB, CSRP1, CSRP2, CST6, CSTA, CTDSPL, CTHRC1, CTSC, CTSF, CTSH, CTSK, CTSS, CTSZ, CXCL12, CXCL13, CXCL14, CXCL6, CXCR4, CXXC5, CXorf38, CYBA, CYBRD1, CYCS, CYGB, CYP1B1, CYP7B1, CYS1, CYSTM1, DAAM1, DAB2, DACH1, DAPP1, DBI, DBNL, DCAF13, DCBLD2, DCN, DDIT3, DDIT4, DDOST, DDX21, DEK, DENND2D, DENND3, DEPTOR, DES, DHCR24, DHRS4L2, DKC1, DKK3, DLC1, DMD, DMRTA1, DNAJB4, DNAJC21, DNAJC7, DNASE2, DNER, DNPH1, DOC2B, DPEP1, DRAM2, DSC2, DSP, DST, DSTN, DUSP22, DYNC2H1, DYNLT1, DYNLT2, DZIP1, EAPP, EBP, ECE1, ECM1, ECRG4, EDIL3, EDNRB, EEF1D, EEF1E1, EFEMP1, EFHC2, EFHD2, EFNA4, EFNB2, EFR3A, EHD1, EHD2, EHD4, EIF1, EIF3G, EIF3H, EIF3L, EIF4B, EIF5A, EIF5AL1, EIF5B, ELK3, ELN, EMC10, EMP2, ENAH, ENO1, ENPP2, ENTPD1, ENTPD4, EPAS1, EPB41L2, EPCIP, EPHA3, EPHB2, EPHX1, EPHX2, EPS8L1, ERG28, ERICH1, ERRFI1, ETHE1, ETS2, EVA1B, EXOC3L4, EXOSC6, EXOSC8, EZR, F10, F11R, F2R, FABP4, FABP6, FADS1, FADS2, FADS3, FAIM2, FAM107A, FAM114A1, FAM13C, FAM151A, FAM20A, FAM20C, FAM241B, FAM3B, FAM53B, FAT1, FAU, FBLIM1, FBLN1, FBLN5, FBXL6, FBXW5, FCAMR, FCHO1, FDCSP, FDFT1, FDPS, FEZ1, FGF11, FGF13, FGF7, FGFR4, FHL1, FHL2, FIBP, FICD, FJX1, FKBP14, FKBP1A, FKBP2, FLNA, FLOT1, FLOT2, FLT3LG, FMNL1, FMNL2, FNDC1, FNIP1, FOS, FOSB, FOXF2, FOXN3, FOXP4, FRMD4A, FRMD6, FRZB, FSCN1, FTL, FXYD1, FXYD2, FYB1, G0S2, GADD45B, GADD45G, GALNT18, GAS1, GAS7, GASK1B, GBP1, GBP2, GBP3, GBP4, GCA, GCAT, GCDH, GCNT1, GCSH, GDE1, GGH, GJA4, GLT8D2, GLUL, GMCL1, GMDS, GMPPB, GNAI1, GNAI2, GNAL, GNAQ, GNG11, GNG2, GOLIM4, GORAB, GOSR2, GOT2, GP1BA, GPATCH4, GPC6, GPNMB, GPR137, GPX1, GPX3, GPX4, GRIA3, GRK5, GSN, GSTM3, GSTM5, GSTP1, GUCY1A2, GYPC, H2AC20, H2AJ, HACD3, HAGH, HAPLN3, HAUS6, HCK, HELLS, HGF, HIF1A, HINT1, HIPK2, HLA-A, HLA-C, HLA-E, HMGCS1, HMGN1, HMGN2, HMGN3, HMSD, HNRNPA1, HNRNPU, HOPX, HP1BP3, HPCAL1, HRH1, HS3ST3A1, HSD11B1, HSD11B1L, HSD17B11, HSD17B7, HSD3B7, HSP90B1, HSPA5, HSPB2, HUS1, HYPK, ICA1, ICAM2, IDI1, IER3, IFIT1, IFITM1, IFITM3, IFNAR2, IFNGR1, IFNGR2, IGF1, IGFBP2, IGFBP5, IGFBP6, IGSF1, IL11RA, IL1R1, IL27RA, IL32, IL34, IL3RA, IL4I1, IL4R, IMP3, INPP4A, INSIG1, INTS6L, IP6K2, IRS1, IRS2, ISCU, ISG15, ISOC1, ISOC2, ITGA1, ITGA8, ITGAM, ITGB1, ITGB2, ITM2B, ITM2C, JAK2, JOSD2, JUN, JUND, KANK2, KAT7, KBTBD11, KCNK12, KCNK13, KCNMA1, KDELR1, KEL, KHK, KIAA0040, KIF1B, KITLG, KLF10, KLF15, KLF2, KLF9, KMT5A, KNOP1, KPNA2, L3MBTL2, LAMA2, LAMA3, LAMA4, LAMB1, LAMB3, LAMC1, LAMC2, LAP3, LAPTM4A, LBH, LDHA, LDLRAD3, LDLRAD4, LGALS1, LGALS9, LGI2, LHFPL6, LHPP, LIG3, LIMA1, LIPG, LMF1, LPCAT1, LPIN1, LRIG1, LRP1, LRRFIP1, LSAMP, LSM4, LSP1, LSR, LTBP1, LTBP2, LTBP4, LTF, LUM, LXN, LY96, LYRM2, LYRM7, LYRM9, MACROH2A2, MADCAM1, MAFF, MAGED2, MAGI3, MAML2, MAN1A1, MAN2A2, MAOB, MAP1LC3A, MAP3K14, MAP9, MAPK10, MAPK11, MAPK12, MARCHF2, MARCKS, MARCKSL1, MATN2, MCAM, MCRIP2, MDFIC, MED27, METTL1, METTL26, METTL5, METTL9, MFAP2, MFAP4, MFGE8, MFHAS1, MGLL, MGP, MID1IP1, MILR1, MITF, MLF1, MLLT3, MMAB, MMD, MMP14, MMP19, MMP2, MMP7, MMP9, MORC4, MPC2, MPV17L2, MPZL1, MRC2, MSMO1, MSN, MSRB3, MT1E, MT1M, MT1X, MTG1, MTHFS, MTSS1, MVD, MVK, MXRA5, MXRA8, MYBPC2, MYD88, MYDGF, MYEF2, MYH11, MYL9, MYO18A, MYO1B, MYO6, N4BP2L2, NABP1, NANS, NAP1L1, NAP1L5, NBL1, NCEH1, NCF4, NCK1, NCOA7, NCS1, NDRG2, NDUFA7, NECAP2, NECTIN2, NEGR1, NEK6, NEXN, NFE2L1, NFIX, NFKBIE, NFYB, NHERF2, NICOL1, NID1, NINJ1, NIPA2, NKIRAS1, NME1, NOL3, NOP53, NPAS1, NPB, NPC2, NPDC1, NPEPPS, NPNT, NPPC, NR2F1, NR3C1, NRAS, NRG2, NSF, NT5DC1, NT5DC2, NTAN1, NUB1, NUCKS1, NUDT4, NUTF2, NXN, NXPE3, OAZ1, ODC1, OGFRL1, OLFM1, OLFML1, OLFML2B, OLFML3, OSBPL1A, OSTM1, OTULIN, P4HB, PACSIN2, PAFAH1B3, PALLD, PAMR1, PANX1, PAPSS2, PARK7, PARM1, PARP1, PARP14, PARVB, PAXX, PBX1, PCDH18, PCDH7, PCDHAC1, PCNA, PCNP, PDE1B, PDE5A, PDE7A, PDGFA, PDGFRA, PDIA6, PDK3, PDK4, PDLIM1, PDLIM2, PDLIM4, PDPN, PDZRN3, PEBP4, PEPD, PFDN1, PFDN5, PFKFB3, PFN1, PGD, PGF, PGM3, PGP, PHACTR2, PHF19, PHF23, PHF3, PHLDB2, PID1, PIK3R1, PIM3, PITHD1, PITPNC1, PITX1, PKDCC, PKIG, PKP2, PLA1A, PLAAT3, PLAAT4, PLAC9, PLAT, PLAU, PLCB4, PLCD1, PLEK, PLEKHA5, PLEKHF1, PLEKHG1, PLEKHH2, PLEKHO1, PLEKHO2, PLGRKT, PLPP1, PLTP, PLXDC1, PMP22, PNPT1, POGLUT1, POLD1, POLD4, POLR1H, POLR3K, POPDC2, PPA1, PPFIBP2, PPIL1, PPP1R14A, PPP1R14B, PPP1R15A, PPP1R18, PPP2CB, PPP2R5B, PRDM1, PRKAG2, PRKAR2B, PRKG1, PRMT1, PRMT2IP, PRNP, PROCR, PROS1, PRRC2C, PRRX1, PRRX2, PRSS36, PRUNE2, PRXL2A, PSAP, PSD3, PSIP1, PSKH1, PSMB9, PSMD14, PSME1, PSME2, PTCH1, PTEN, PTGER2, PTGES2, PTGIR, PTGR1, PTHLH, PTMS, PTPN1, PTPN13, PTPRF, PUS3, PVALB, PXYLP1, PYCARD, PYDC1, QPRT, QSOX1, RAB11A, RAB11FIP1, RAB13, RAB32, RABGAP1L, RABIF, RAI14, RALGDS, RAMP1, RAMP2, RAMP3, RANBP17, RAPGEF1, RARRES1, RARRES2, RASEF, RASGEF1A, RASIP1, RASL11A, RASSF1, RASSF4, RBMS2, RBPJ, RCAN2, RCL1, RCN1, RCSD1, RDH10, RDX, RECK, RELB, RELT, REPIN1, REV3L, RGS10, RGS9, RHBDD3, RHOBTB2, RHOBTB3, RHOU, RNF145, RNF19A, RNF207, RNH1, ROMO1, RPN2, RRAGB, RRAS, RSF1, RSPO2, RTCB, RTN4R, S100A11, S100A16, S100A4, S100A6, S1PR3, SAMD1, SAMD11, SAMHD1, SARAF, SASH1, SAT2, SCARA3, SCARA5, SCARB1, SCD, SCG5, SCLT1, SCN7A, SCPEP1, SDC2, SDC4, SDCBP, SDCCAG8, SDF2L1, SEC11C, SEC22B, SEC61B, SEL1L, SELENBP1, SELENOM, SELENOP, SELENOT, SELENOW, SEMA6A, SEPHS1, SEPTIN7, SERPINA3, SERPINA5, SERPINB1, SERPINB9, SERPINE2, SERPING1, SERTAD1, SESN3, SEZ6L2, SF3A1, SF3B2, SFT2D1, SGCE, SGMS1, SH3BGRL, SH3BGRL3, SH3BP1, SH3D19, SHPRH, SHTN1, SIL1, SIRAL1, SIRAL2, SIRPA, SLC1A2, SLC20A1, SLC2A3, SLC2A6, SLC2A8, SLC35F6, SLC37A1, SLC38A2, SLC39A14, SLC40A1, SLC43A2, SLC7A7, SLCO2B1, SLFN5, SLIT3, SLX9, SMAD9, SMAP2, SMARCD3, SMIM12, SMIM3, SMOX, SNAI2, SNAP91, SNN, SNX10, SNX18, SOD3, SON, SORL1, SOS1, SOX8, SOX9, SPA17, SPAG1, SPARCL1, SPHK1, SPIB, SPIC, SPINT1, SPNS2, SPOCK2, SPON2, SPRY1, SPSB1, SPTAN1, SQLE, SRA1, SREBF2, SRGAP1, SRGN, SRPK1, SRPX, SRSF8, SSBP3, SSC5D, SSPN, SSR4, SSTR2, SSX2IP, ST13, ST3GAL2, ST3GAL5, ST6GALNAC6, STAP2, STAR, STING1, STK17B, STK24, STMN3, STOM, STOML2, STRA6, STRAP, STX1B, STX4, STXBP6, SUB1, SULF1, SUMO3, SYNE1, SYNGR2, SYNM, SYT1, TAC3, TAF10, TANC1, TBC1D4, TBC1D8B, TBX3, TCEA1, TCEAL2, TCEAL3, TCEAL9, TCF12, TCF21, TCF4, TCF7, TCIM, TCN2, TDRP, TERF2IP, TET1, TFPI, TFRC, TGFB3, TGFBR2, TGFBR3, TGM2, THBS1, THEMIS2, THY1, TIMMDC1, TIMP1, TIMP2, TIPE3, TIPIN, TJP2, TLCD1, TLE4, TLR4, TLR6, TM2D1, TM4SF1, TM7SF2, TMED10, TMED3, TMED9, TMEM119, TMEM126B, TMEM132A, TMEM150C, TMEM158, TMEM163, TMEM176A, TMEM178B, TMEM186, TMEM205, TMEM214, TMEM233, TMEM47, TMEM50A, TMEM70, TMEM9, TMEM98, TMSB10, TMSB4X, TNC, TNFAIP2, TNFAIP3, TNFAIP8, TNFRSF9, TNFSF10, TNFSF13B, TNIP2, TNS2, TNXB, TOB2, TOM1L1, TOMM5, TOR1A, TOR1B, TOR3A, TPM2, TPM3, TPT1, TRABD2A, TRADD, TRAF3, TRAF4, TRAPPC9, TRIM37, TRIM47, TRNT1, TRPA1, TSC22D3, TSEN2, TSG101, TSPAN15, TSPAN4, TSPAN9, TST, TTC23, TTL, TUBA1C, TUBB2B, TULP4, TUT4, TVP23B, TXNDC17, TXNIP, TYMP, U2AF1L4, UBA52, UBD, UBE2D1, UBE2E1, UBE2E3, UBE2F, UBL7, UBXN1, UCK2, UFSP2, UQCRC2, USF3, USP47, USP54, UXS1, VANGL2, VAT1, VCAM1, VCAN, VDAC1, VEGFA, VILL, VIM, VMP1, VSTM2L, VWA1, WBP2, WDR83OS, WDSUB1, WFDC1, WIPI1, WNT2B, WTIP, XAF1, XKR4, XPC, XPO4, XRCC1, XYLT2, YBX1, YBX3, YWHAE, ZBTB16, ZDHHC12, ZDHHC24, ZEB1, ZEB2, ZFAND6, ZFP36, ZFP36L1, ZFP36L2, ZMIZ2, ZNF106, ZNF207, ZNF267, ZNF326, ZNF467, ZNF503, ZNF544, ZNF703, ZNF706, ZNG1E

Column: jem_20250471_tables3.xlsx-ileal_M-ILF_5_CXCL10-Gene
Genes (342): ABCA3, ACO1, ACP1, ACTB, ACTG1, ADAP1, ADGRL3, AFF1, AK4, ALDH1A1, ANGPTL7, ANXA11, APOL1, APOL2, APOL3, APOL6, ARF1, ARF5, ARHGAP20, ARHGEF6, ARK2N, ARL3, ARPC2, ATF5, ATP5IF1, ATP6V1E1, B2M, BATF2, BAX, BIRC3, BMP3, BMP5, BST2, BTN2A2, BTN3A3, C14orf119, C1orf167, C7, CALD1, CALHM6, CCDC97, CCL19, CCL21, CCL5, CCN1, CD38, CD40, CD74, CD9, CD99, CDH11, CENPB, CEP57L1, CEP70, CFB, CFL2, CIITA, CILP, CLIC4, CLK2, CLU, CMPK2, COL1A1, COL6A2, CTSC, CTSS, CTTNBP2NL, CXCL10, CXCL11, CXCL14, CXCL9, DDX47, DDX60, DDX60L, DENND1A, DENND4A, DNAJA1, DNAJC3, DNAJC7, DTX3L, DYNLT1, EDIL3, EFEMP1, EFHC1, EIF2AK2, EIF5A, ELF1, EMB, EPC1, ERP29, ETV7, EXOC2, EXOC3L4, F3, FAM111A, FARP2, FBXO6, FGF2, FHL2, FLNA, FOXA3, FRA10AC1, FST, FSTL1, GALNS, GART, GBP1, GBP2, GBP3, GBP4, GBP5, GJA4, GLIPR2, GMPR, GNAI2, GPBP1, GREM1, GSTO1, GUCY1B1, HAPLN3, HEY1, HLA-A, HLA-B, HLA-C, HLA-DMB, HLA-DPB1, HLA-DQA1, HLA-DRA, HLA-DRB1, HLA-E, HLA-F, HNRNPDL, HPGD, HSD11B1, HSPA1B, ID3, ID4, IDO1, IFI27, IFI27L2, IFI35, IFI44L, IFIH1, IFIT1, IFIT2, IFIT3, IFITM1, IFITM3, IFT52, IGFBP3, IGFBP7, IL15RA, IL18BP, IL32, INHBA, IRF2, IRF7, ISG15, ISG20, ITIH5, JAK2, KDM1B, KHDRBS2, KIAA0040, KIAA0513, KLF13, KRT18, LAP3, LAPTM4A, LEPROT, LITAF, LPIN3, LRIG3, LRRN2, LRWD1, LSM12, MAPK13, MARCKS, METTL2A, MLKL, MMD, MMP2, MR1, MT2A, MX1, MXRA8, MYLK, MYO16, NDFIP2, NDUFA9, NDUFAF4, NDUFS4, NDUFS8, NFATC2IP, NFU1, NINJ1, NKAP, NLRC5, NMI, NPFFR1, NUB1, OAS1, OAS2, OGFR, OGFRL1, OMD, OTULINL, PABIR1, PAICS, PARP12, PARP14, PARP9, PDK4, PDLIM2, PDLIM3, PDZD8, PHC3, PLA1A, PLAAT4, PLD3, PLEKHO1, PLPP1, PLSCR1, PLTP, PLXNC1, PML, PMP22, PPA1, PPAN, PPP1R14A, PPP1R15A, PROCR, PRR3, PRRT2, PRRX1, PSD3, PSENEN, PSMA3, PSMB10, PSMB8, PSMB9, PSMD6, PSME1, PSME2, PTCH1, PTGDS, PTGFR, PTMA, RABEP2, RALB, RAMP3, RARS2, RASSF5, RBBP9, RBM11, RBM5, RCN1, RELB, RNF19B, RNF213, RNF217, RORB, RPGRIP1, RSPO1, SAMD9L, SCML1, SDHA, SEC24C, SECTM1, SENP2, SH3D19, SLC16A4, SLC25A4, SLFN11, SMIM3, SNX10, SOD2, SP100, SPATA2L, SPIB, SPOP, SPRY1, SSR3, SSTR2, ST3GAL4, STAT1, STAT2, STAT5A, STK17A, SYT1, TAP1, TAX1BP1, TCF25, TGM2, THAP9, THY1, TIMM44, TIMP2, TIPARP, TM4SF1, TMEM106B, TMEM119, TMEM176A, TMEM185B, TMEM223, TMEM39A, TMEM60, TMX1, TNFAIP2, TNFAIP8, TNFRSF18, TNFRSF9, TNFSF10, TNFSF12, TNFSF13B, TOMM22, TPM1, TRAPPC3L, TRIM22, TRIM32, TRIM69, TSHZ1, TTC38, TUBA1A, TVP23A, UBD, UBE2G1, UBE2L6, UBXN6, VAMP5, VIM, WARS1, WFDC1, WLS, XAF1, XPA, XRN1, YARS1, ZNF267, ZNF672, ZNF839, ZNFX1
